Gene lists read by software from the paper's tables and supplementary files (Rummagene). Names were converted to human gene symbols, whatever the organism studied; row order is not kept.

Genes (15): HSP90B1 HSPE1 HSPD1 HSPA1A HSPA9 HSPB1 CRYAB HSPA1B HSP90AB1 HSP90AA1 ITGB1BP2 HSPA8 HSPB7 HSPB6 STUB1
Column: JCSM-16-e13659.nxml-TABLE_1-Gene_symbol_approved_as_official_by_HGNC

Genes (11): ITGB1BP2 STUB1 HSPE1 HSP90B1 HSPA9 HSPB7 HSPB6 HSBP1 HSPA8 HSPD1 CRYAB
Column: JCSM-16-e13659.nxml-TABLE_2-Gene_name

Paper: PMC11747685
